Gene lists read by software from the paper's tables and supplementary files (Rummagene). Names were converted to human gene symbols, whatever the organism studied; row order is not kept.

Genes (37): CCL19 CCL22 CCL28 CCL5 CD19 CD27 CD3E CD40LG CD6 CD84 CD8A CSF3R CTSW CXCL10 CXCL13 EOMES FASLG FOXP3 GZMA IFNG IL21R ISG15 KLRB1 KLRD1 KLRK1 LAG3 MS4A1 NCR1 PPBP PRF1 PTPRC SELPLG SH2D1A TBX21 TNF TNFRSF17 USP18
Column: Table_3.XLSX-Sheet1-Upregulated_genes_in_canine_CCLE_from_92_gene_probeset
Caption: Complete DEG list  Click here for additional data file

Genes (5): CCL24 CCL27 IFNA5 IL6 PPARG
Column: Table_3.XLSX-Sheet1-Unnamed_8
Caption: Complete DEG list  Click here for additional data file

Genes (139): ACOD1 ADAR ADARB1 ADRB1 ADRB2 AHR BATF3 BLK CCL1 CCL13 CCL16 CCL17 CCL19 CCL2 CCL20 CCL21 CCL22 CCL23 CCL24 CCL25 CCL26 CCL27 CCL28 CCL3 CCL4 CCL5 CCL7 CCL8 CD163 CD19 CD207 CD244 CD27 CD38 CD3E CD40LG CD6 CD84 CD86 CD8A CEACAM1 COL1A1 CPA3 CRHR1 CRHR2 CSF3R CTSW CX3CL1 CXCL10 CXCL11 CXCL12 CXCL13 CXCL14 CXCL16 CXCL17 CXCL8 DCT DPP4 EDA EDAR EOMES FAS FASLG FCRL2 FLG FMO1 FOXP3 GZMA GZMB HDC HIF1A HSD11B1 HSPA1A IFNA5 IFNA7 IFNB1 IFNG IFNK IGFBP5 IL10 IL13 IL15 IL15RA IL17A IL1A IL21 IL21R IL4 IL6 IL9 ISG15 IVL KLK7 KLRB1 KLRD1 KLRK1 KRT1 KRT10 KRT14 KRT5 LAG3 MC1R MC2R MC5R MS4A1 MS4A2 MTNR1A MTNR1B NCR1 NGFR NTRK1 OXTR PECAM1 PNOC POMC PPBP PRF1 PRLR PTGER4 PTPRC S100A1 S100A12 SELPLG SFRP2 SH2D1A SLC6A2 TAC1 TACR1 TBX21 TGFB1 TGFB2 TGFB3 TNF TNFRSF17 TRAT1 TSLP TYR USP18 WIF1
Column: Table_2.XLSX-Dog_vs_Human-Human_reanalysis_of_GSE95474
Caption: Comparison of human and canine datasets  Click here for additional data file

Genes (159): ADAR ADARB1 ADRB1 ADRB2 AHR B2M BATF3 BLK CAD CCL1 CCL13 CCL16 CCL17 CCL19 CCL2 CCL20 CCL21 CCL22 CCL23 CCL24 CCL25 CCL26 CCL27 CCL28 CCL3 CCL4 CCL5 CCL7 CCL8 CCZ1 CD163 CD19 CD207 CD244 CD27 CD38 CD3E CD40LG CD6 CD84 CD86 CD8A CEACAM1 CHRNA7 COL1A1 CPA3 CRHR1 CRHR2 CSF3R CTSW CX3CL1 CXCL10 CXCL11 CXCL12 CXCL13 CXCL14 CXCL16 CXCL17 CXCL8 CYP1A1 CYP1B1 DCT DNMT1 DPP4 EDA EDAR EOMES FAS FASLG FCRL2 FLG FMO1 FOXO1 FOXO3 FOXP3 GZMA GZMB HDC HIF1A HPRT1 HSD11B1 HSPA4 IFNA2 IFNA7 IFNB1 IFNG IFNK IGFBP5 IL10 IL12B IL13 IL15 IL15RA IL16 IL17A IL1B IL21 IL21R IL4 IL6 IL9 ISG15 IVL KIT KLK7 KLRB1 KLRD1 KLRK1 KRT1 KRT10 KRT14 KRT5 LAG3 MC1R MC2R MC5R MS4A1 MS4A2 MTNR1A MTNR1B NCR1 NGFR NTRK1 OXTR PECAM1 PNOC POMC PPARA PPARG PPBP PRF1 PRLR PTGER4 PTPRC RPL13A RXRG S100A1 S100A12 SCAP SELPLG SERPINB2 SFRP2 SH2D1A SLC6A2 TAC1 TACR1 TBX21 TGFB1 TGFB2 TGFB3 TNF TNFRSF17 TRAT1 TSLP TYR USP18 VDR VGLL3 WIF1
Column: Table_2.XLSX-Dog_vs_Human-Unnamed_1
Caption: Comparison of human and canine datasets  Click here for additional data file

Genes (144): ACOD1 ADAR ADARB1 ADRB1 ADRB2 AHR BATF3 BLK CCL1 CCL13 CCL16 CCL17 CCL19 CCL2 CCL20 CCL21 CCL22 CCL23 CCL24 CCL25 CCL26 CCL27 CCL28 CCL3 CCL4 CCL5 CCL7 CCL8 CD163 CD19 CD207 CD244 CD27 CD38 CD3E CD40LG CD6 CD84 CD86 CD8A CEACAM1 CHRNA7 COL1A1 CPA3 CRHR1 CRHR2 CSF3R CX3CL1 CXCL10 CXCL11 CXCL12 CXCL13 CXCL14 CXCL16 CXCL17 CXCL8 CYP1A1 CYP1B1 DCT DNMT1 DPP4 EDA EDAR EOMES FAS FASLG FCRL2 FMO1 FOXO3 FOXP3 GZMA GZMB HDC HIF1A HSD11B1 HSPA1A IFNA5 IFNA7 IFNB1 IFNK IGFBP5 IL10 IL13 IL15 IL15RA IL17A IL1A IL21 IL21R IL4 IL6 IL9 ISG15 KIT KLK7 KLRB1 KLRD1 KRT1 KRT10 KRT14 KRT5 LAG3 LORICRIN MC1R MC2R MC5R MS4A1 MS4A2 NCR1 NTRK1 OXTR PECAM1 PNOC POMC PPARA PPARG PPBP PRF1 PRLR PTGER4 PTPRC RXRG S100A1 S100A12 S100A13 SCAP SERPINB2 SFRP2 SH2D1A SLC6A2 TACR1 TBX21 TGFB1 TGFB2 TGFB3 TNF TNFRSF17 TRAT1 TSLP TYR USP18 VDR VGLL3 WIF1
Column: Table_2.XLSX-Dog_vs_Human-Canine
Caption: Comparison of human and canine datasets  Click here for additional data file

Genes (148): ACOD1 ADAR ADARB1 ADRB1 ADRB2 AHR BATF3 BLK CCL1 CCL13 CCL16 CCL17 CCL19 CCL2 CCL20 CCL21 CCL22 CCL23 CCL24 CCL25 CCL26 CCL27 CCL28 CCL3 CCL4 CCL5 CCL7 CCL8 CD163 CD19 CD207 CD244 CD27 CD38 CD3E CD40LG CD6 CD84 CD86 CD8A CEACAM1 CHRNA7 COL1A1 CPA3 CRHR1 CRHR2 CSF3R CTSW CX3CL1 CXCL10 CXCL11 CXCL12 CXCL13 CXCL14 CXCL16 CXCL17 CXCL8 CYP1A1 CYP1B1 DCT DNMT1 DPP4 EDA EDAR EOMES FAS FASLG FCRL2 FMO1 FOXO1 FOXO3 FOXP3 GZMA GZMB HDC HIF1A HSD11B1 HSPA1A IFNA5 IFNA7 IFNB1 IFNG IFNK IGFBP5 IL10 IL13 IL15 IL15RA IL17A IL1A IL21 IL21R IL4 IL6 IL9 ISG15 KIT KLK7 KLRB1 KLRD1 KLRK1 KRT1 KRT10 KRT14 KRT5 LAG3 LORICRIN MC1R MC2R MC5R MS4A1 MS4A2 NCR1 NTRK1 OXTR PECAM1 PNOC POMC PPARA PPARG PPBP PRF1 PRLR PTGER4 PTPRC RXRG S100A1 S100A12 SCAP SELPLG SERPINB2 SFRP2 SH2D1A SLC6A2 TACR1 TBX21 TGFB1 TGFB2 TGFB3 TNF TNFRSF17 TRAT1 TSLP TYR USP18 VDR VGLL3 WIF1
Column: Table_2.XLSX-VLOOKUP-Canine_CCLE
Caption: Comparison of human and canine datasets  Click here for additional data file

Genes (86): BLK CCL1 CCL17 CCL19 CCL2 CCL20 CCL21 CCL22 CCL24 CCL25 CCL26 CCL27 CCL28 CCL3 CCL4 CCL5 CCL7 CCL8 CD163 CD19 CD207 CD244 CD27 CD38 CD3E CD40LG CD6 CD84 CD86 CD8A CEACAM1 COL1A1 CSF3R CTSW CX3CL1 CXCL10 CXCL11 CXCL12 CXCL13 CXCL14 CXCL16 DPP4 EOMES FAS FASLG FOXP3 GZMA GZMB HIF1A HSD11B1 IFNA5 IFNA7 IFNB1 IFNG IL10 IL13 IL15 IL15RA IL17A IL1A IL21 IL21R IL4 IL6 IL9 ISG15 KLRB1 KLRD1 KLRK1 LAG3 MS4A1 MS4A2 NCR1 PECAM1 PPBP PRF1 PTPRC SELPLG SH2D1A TBX21 TGFB1 TGFB2 TGFB3 TNF TNFRSF17 USP18
Column: Table_2.XLSX-VLOOKUP-Mouse_reanalysis_of_Mande_et_al_JCI_2018; Table_2.XLSX-Dog_vs_Human_vs_Mouse-Human_reanalysis_of_GSE95474; Table_2.XLSX-Dog_vs_Human_vs_Mouse-Mouse_reanalysis_of_Mande_et_al_JCI_2018
Caption: Comparison of human and canine datasets  Click here for additional data file

Genes (91): BLK CCL1 CCL17 CCL19 CCL2 CCL20 CCL21 CCL22 CCL24 CCL25 CCL26 CCL27 CCL28 CCL3 CCL4 CCL5 CCL7 CCL8 CD163 CD19 CD207 CD244 CD27 CD38 CD3E CD40LG CD6 CD84 CD86 CD8A CEACAM1 COL1A1 CSF3R CTSW CX3CL1 CXCL10 CXCL11 CXCL12 CXCL13 CXCL14 CXCL16 DPP4 EOMES FAS FASLG FOXP3 GZMA GZMB HIF1A HSD11B1 IFNA2 IFNA7 IFNB1 IFNG IL10 IL12B IL13 IL15 IL15RA IL16 IL17A IL1B IL21 IL21R IL4 IL6 IL9 ISG15 KIT KLRB1 KLRD1 KLRK1 LAG3 MS4A1 MS4A2 NCR1 PECAM1 PPARG PPBP PRF1 PTPRC SELPLG SERPINB2 SH2D1A TBX21 TGFB1 TGFB2 TGFB3 TNF TNFRSF17 USP18
Column: Table_2.XLSX-Dog_vs_Human_vs_Mouse-Unnamed_1
Caption: Comparison of human and canine datasets  Click here for additional data file

Genes (89): BLK CCL1 CCL17 CCL19 CCL2 CCL20 CCL21 CCL22 CCL24 CCL25 CCL26 CCL27 CCL28 CCL3 CCL4 CCL5 CCL7 CCL8 CD163 CD19 CD207 CD244 CD27 CD38 CD3E CD40LG CD6 CD84 CD86 CD8A CEACAM1 COL1A1 CSF3R CTSW CX3CL1 CXCL10 CXCL11 CXCL12 CXCL13 CXCL14 CXCL16 DPP4 EOMES FAS FASLG FOXP3 GZMA GZMB HIF1A HSD11B1 IFNA5 IFNA7 IFNB1 IFNG IL10 IL13 IL15 IL15RA IL17A IL1A IL21 IL21R IL4 IL6 IL9 ISG15 KIT KLRB1 KLRD1 KLRK1 LAG3 MS4A1 MS4A2 NCR1 PECAM1 PPARG PPBP PRF1 PTPRC SELPLG SERPINB2 SH2D1A TBX21 TGFB1 TGFB2 TGFB3 TNF TNFRSF17 USP18
Column: Table_2.XLSX-Dog_vs_Human_vs_Mouse-Canine_CCLE
Caption: Comparison of human and canine datasets  Click here for additional data file

Genes (87): ADAR ADARB1 ADRB2 BATF3 BLK CCL13 CCL19 CCL21 CCL22 CCL24 CCL27 CCL28 CCL3 CCL4 CCL5 CCL8 CD19 CD244 CD27 CD3E CD40LG CD6 CD84 CD86 CD8A CEACAM1 CPA3 CSF3R CTSW CXCL10 CXCL12 CXCL13 CXCL16 CYP1A1 CYP1B1 EDA EOMES FAS FASLG FCRL2 FOXO1 FOXO3 FOXP3 GZMA GZMB IFNA5 IFNG IL10 IL15 IL15RA IL21R IL6 ISG15 KIT KLRB1 KLRD1 KLRK1 LAG3 MC5R MS4A1 MS4A2 NCR1 NTRK1 OXTR PECAM1 PPARA PPARG PPBP PRF1 PRLR PTGER4 PTPRC RXRG S100A12 SELPLG SFRP2 SH2D1A TACR1 TBX21 TGFB3 TNF TNFRSF17 TRAT1 TSLP USP18 VGLL3 WIF1
Column: Table_2.XLSX-Dog_vs_Human_BioVenn-Unnamed_1
Caption: Comparison of human and canine datasets  Click here for additional data file

Genes (89): ADAR ADRB2 BATF3 BLK CCL19 CCL2 CCL25 CCL26 CCL27 CCL28 CCL3 CCL4 CCL5 CCL7 CCL8 CD163 CD19 CD207 CD244 CD27 CD38 CD3E CD40LG CD6 CD84 CD8A COL1A1 CPA3 CRHR1 CSF3R CTSW CXCL10 CXCL11 CXCL13 CXCL14 DCT DPP4 EDA EDAR EOMES FAS FASLG FCRL2 FLG FMO1 FOXP3 GZMA GZMB HSD11B1 IFNG IL10 IL15 IL15RA IL1A IL21 IL21R IL6 ISG15 KLRB1 KLRD1 KLRK1 KRT1 KRT10 KRT5 LAG3 MC1R MS4A1 MTNR1A NCR1 OXTR PNOC PPBP PRF1 PRLR PTGER4 PTPRC S100A1 S100A12 SELPLG SH2D1A TAC1 TBX21 TGFB1 TNF TNFRSF17 TRAT1 TYR USP18 WIF1
Column: Table_2.XLSX-Dog_vs_Human_BioVenn-Unnamed_4
Caption: Comparison of human and canine datasets  Click here for additional data file

Genes (60): BLK CCL19 CCL2 CCL25 CCL26 CCL27 CCL28 CCL3 CCL4 CCL5 CCL7 CCL8 CD163 CD19 CD207 CD244 CD27 CD38 CD3E CD40LG CD6 CD84 CD8A COL1A1 CSF3R CTSW CXCL10 CXCL11 CXCL13 DPP4 EOMES FASLG FOXP3 GZMA GZMB HSD11B1 IFNG IL10 IL15 IL15RA IL21 IL21R IL6 ISG15 KLRB1 KLRD1 KLRK1 LAG3 MS4A1 NCR1 PPBP PRF1 PTPRC SELPLG SH2D1A TBX21 TGFB1 TNF TNFRSF17 USP18
Column: Table_2.XLSX-Dog_vs_Mouse_vs_Human_BioVenn-Human
Caption: Comparison of human and canine datasets  Click here for additional data file

Genes (32): CCL1 CCL17 CCL2 CCL24 CCL3 CCL4 CCL5 CCL7 CCL8 CD163 CD207 CD38 CD84 CD86 CSF3R CXCL10 CXCL11 CXCL13 CXCL16 DPP4 GZMA HIF1A HSD11B1 IL15RA IL1A IL6 ISG15 PECAM1 PTPRC SELPLG TGFB1 USP18
Column: Table_2.XLSX-Dog_vs_Mouse_vs_Human_BioVenn-Mouse
Caption: Comparison of human and canine datasets  Click here for additional data file

Genes (61): BLK CCL19 CCL21 CCL22 CCL24 CCL27 CCL28 CCL3 CCL4 CCL5 CCL8 CD19 CD244 CD27 CD3E CD40LG CD6 CD84 CD86 CD8A CEACAM1 CSF3R CTSW CXCL10 CXCL12 CXCL13 CXCL16 EOMES FAS FASLG FOXP3 GZMA GZMB IFNA5 IFNG IL10 IL15 IL15RA IL21R IL6 ISG15 KIT KLRB1 KLRD1 KLRK1 LAG3 MS4A1 MS4A2 NCR1 PECAM1 PPARG PPBP PRF1 PTPRC SELPLG SH2D1A TBX21 TGFB3 TNF TNFRSF17 USP18
Column: Table_2.XLSX-Dog_vs_Mouse_vs_Human_BioVenn-Dog
Caption: Comparison of human and canine datasets  Click here for additional data file

Genes (136): ACOD1 ADAR ADARB1 ADRB1 ADRB2 AHR BATF3 BLK CCL1 CCL13 CCL16 CCL17 CCL19 CCL2 CCL20 CCL21 CCL22 CCL23 CCL24 CCL25 CCL26 CCL27 CCL28 CCL3 CCL4 CCL5 CCL7 CCL8 CD163 CD19 CD207 CD244 CD27 CD38 CD3E CD40LG CD6 CD84 CD86 CD8A CEACAM1 COL1A1 CPA3 CRHR1 CRHR2 CSF3R CTSW CX3CL1 CXCL10 CXCL11 CXCL12 CXCL13 CXCL14 CXCL16 CXCL17 CXCL8 DCT DPP4 EDA EDAR EOMES FAS FASLG FCRL2 FMO1 FOXP3 GZMA GZMB HDC HSD11B1 IFNA5 IFNA7 IFNB1 IFNG IFNK IFNL2 IFNL3 IGFBP5 IL10 IL13 IL15 IL15RA IL17A IL1A IL21 IL21R IL4 IL6 IL9 ISG15 IVL KLK7 KLRB1 KLRD1 KLRK1 KRT1 KRT10 KRT14 KRT5 LAG3 LORICRIN MC1R MC2R MC5R MS4A1 MS4A2 NCR1 NGFR NTRK1 OXTR PECAM1 PNOC POMC PPBP PRF1 PRLR PTGER4 PTPRC S100A1 S100A12 SELPLG SFRP2 SH2D1A SLC6A2 TACR1 TBX21 TGFB1 TGFB2 TGFB3 TNF TNFRSF17 TRAT1 TSLP TYR USP18 WIF1
Column: Table_1.XLSX-genes_grouped-IL-16
Caption: 160 genes, including skin vs. immune cell-specific cytokines, chemokines, and immune genes, was curated (**Supplementary Table 1**)  Probe set and annotations  Click here for additional data file

Genes (63): BATF3 BLK CCL13 CD163 CD19 CD207 CD209 CD244 CD3D CD3E CD3G CD6 CD68 CD84 CD8A CD8B CEACAM3 CPA3 CSF3R CTSW EOMES FCAR FCGR3A FCGR3B FCRL2 FOXP3 FPR1 GNLY GZMA GZMB GZMH HDC HSD11B1 IL21R KIR2DL3 KIR3DL1 KIR3DL2 KLRB1 KLRD1 KLRK1 LAG3 MS4A1 MS4A2 MS4A4A NCR1 NKG7 PECAM1 PNOC PRF1 PTGER4 PTPRC S100A12 SH2D1A SIGLEC5 SPIB TBX21 TCL1A TNFRSF17 TPSAB1 TPSB2 TRAT1 XCL1 XCL2
Column: Table_1.XLSX-nanostring_cell_type_approx-Human_Gene
Caption: 160 genes, including skin vs. immune cell-specific cytokines, chemokines, and immune genes, was curated (**Supplementary Table 1**)  Probe set and annotations  Click here for additional data file

Genes (42): BATF3 BLK CCL13 CD163 CD19 CD207 CD244 CD3D CD3E CD3G CD6 CD84 CD8A CEACAM1 CPA3 CSF3R CTSW EOMES FCRL2 FOXP3 GZMA GZMB HDC HSD11B1 IL21R KLRB1 KLRD1 KLRK1 LAG3 MS4A1 MS4A2 NCR1 PECAM1 PNOC PRF1 PTGER4 PTPRC S100A12 SH2D1A TBX21 TNFRSF17 TRAT1
Column: Table_1.XLSX-nanostring_cell_type_approx-Dog_Homolog
Caption: 160 genes, including skin vs. immune cell-specific cytokines, chemokines, and immune genes, was curated (**Supplementary Table 1**)  Probe set and annotations  Click here for additional data file

Paper: PMC8907585
